Paper: PMC3118200
Source: Rummagene, which extracts columns of genes from supplementary tables. Genes are given as human symbols even where the study used another organism, and not in the table's order.

Column: 1471-2407-11-223-S1.XLS-Sheet1-Unnamed_0
Caption: tumor-adjacent normal, 23 HCC (grade I, II, IIIA, IV), three cholangiocarcinoma, one adenoma and **1**  Additional file 1Clinicopathological characteristics of liver samples used in quantitative RT-PCR. Data about gender, age, diagnosis and tumor stage are given. A more detailed information on the samples can be found on the website below. http://www.origene.com/assets/documents/TissueScan/LVRT-01.xls  Click here for file
Genes (27): C4A ELSPBP1 CENPX F8 F12 F5 F11 C5 MAB21L3 ARHGEF15 C3 USE1 C7 C12orf57 F7 F10 ACKR2 C9 C2 F9 F2 F3 ATP5PF DIO3 C6 UBA7 DIO2
